Gene lists read by software from the paper's tables and supplementary files (Rummagene). Names were converted to human gene symbols, whatever the organism studied; row order is not kept.

Genes (12): C4A, C3, C12orf57, C9, SUPT20H, C7, C5, C2, HM13, C6, H1-0, HMX1
Column: e-68-o2033.pdf-0-Unnamed_0

Paper: PMC3393302
